Paper: PMC11298345
Source: Rummagene, which extracts columns of genes from supplementary tables. Genes are given as human symbols even where the study used another organism, and not in the table's order.

Column: Table_1.xlsx-S1-Unnamed_0
Genes (1656): AATF ABCC3 ABCF1 ABHD11 ABHD12 ACAA1 ACAT2 ACOT13 ACOT7 ACOX1 ACP1 ACTL6A ACTR2 ACYP1 ADAM10 ADAM17 ADAR ADH1C ADI1 ADISSP ADM ADNP ADRM1 AGR2 AGR3 AGRN AGTRAP AHCY AHNAK2 AIG1 AK2 AKR1B1 AKR1B10 AKR1C1 AKR1C3 AKR7A2 ALDH1A3 ALDH2 ALDH3B2 ALDH7A1 ALDOC ALOX15B ALYREF AMFR ANAPC11 ANG ANKRD12 ANKRD37 ANKRD65 ANKRD9 ANP32B ANP32E ANXA1 ANXA10 ANXA3 ANXA4 AP1B1 AP1G1 AP1S1 APEX1 APH1A APOBEC3C APOC1 APOE APOL1 APOL2 APP AQP3 AREG ARF1 ARF6 ARG2 ARHGDIA ARHGDIB ARL14 ARL16 ARL2 ARL4A ARL6IP1 ARL6IP6 ARMH4 ARPC1B ARPC5L ASCC2 ASCL2 ASF1B ASPG ASPM ASS1 ATAD2 ATAD3A ATF3 ATF7IP2 ATP1A1 ATP1B1 ATP5F1A ATP5F1B ATP5MC1 ATP5PD ATP6AP1 ATP6V0B ATP6V0E2 ATP6V1C1 AUP1 AURKA AURKAIP1 AURKB AVPI1 AZIN1 B4GALT1 BAD BAG1 BAIAP2 BANF1 BASP1 BAZ1B BBC3 BBLN BCAM BCAP31 BCAS1 BCAT2 BCL10 BCL11A BCL2L1 BCL2L12 BCL7C BEST3 BEX4 BHLHE40 BHMT BICDL2 BID BIRC3 BIRC5 BLOC1S1 BMP2 BMP7 BNIP3 BOLA3 BPGM BRCA1 BRI3 BROX BSG BST2 BTBD16 BTF3L4 BTG2 BTG3 BUB3 BUD31 C11orf96 C12orf75 C19orf33 C1orf116 C1orf122 C1orf56 C21orf58 C2orf68 C3 C6orf62 CA2 CACYBP CALML3 CALR CAMK2N1 CAMTA1 CANX CAPG CAPN1 CAPS CAPZA1 CARHSP1 CARMIL1 CARS1 CAV2 CBR1 CBR3 CBX1 CBX3 CBX5 CCDC137 CCDC14 CCDC167 CCDC34 CCL20 CCNA2 CCNB1 CCNB2 CCND1 CCNG2 CCNL2 CCT2 CCT3 CCT5 CCT7 CCT8 CD151 CD164 CD24 CD2AP CD320 CD36 CD40 CD44 CD46 CD47 CD55 CD74 CD82 CD99 CDC20 CDC42 CDC42EP1 CDC42EP4 CDC42EP5 CDC42SE1 CDC42SE2 CDC45 CDC50A CDC6 CDCA3 CDCA5 CDCA7 CDCA8 CDH1 CDK1 CDK11B CDK2 CDK4 CDKN1A CDKN1C CDKN2A CDKN3 CDT1 CEACAM6 CEBPB CEBPD CENPA CENPF CENPH CENPK CENPM CENPN CENPU CENPW CEP15 CERS6 CES1 CFD CHAF1A CHCHD10 CHCHD3 CHCHD5 CHEK1 CHLSN CHMP2B CHMP4B CHORDC1 CIB1 CIMAP1B CISD3 CITED2 CITED4 CKB CKLF CKS1B CKS2 CLCA2 CLCA4 CLDN3 CLDN4 CLDN7 CLEC2B CLIC3 CLK1 CLPP CLSPN CLTB CLTC CLU CMC1 CMSS1 CMTM6 CMTM7 CNDP2 CNGA1 CNN3 CNOT9 CNPY2 CNPY3 COA1 COA3 COMMD4 COMT COPRS COPS6 COTL1 COX14 COX17 COX7B2 COXFA4L2 COXFA4L3 CP CPM CPNE8 CRABP2 CRACR2B CRB3 CRCT1 CREG1 CRELD2 CRH CRIP1 CRIP2 CRTAC1 CSAG1 CSE1L CSF1 CSNK2B CSRP2 CST1 CST6 CSTF3 CTAG2 CTNNB1 CTSA CTSC CTSE CTSH CTSL CTSS CTTN CUTA CXADR CXCL1 CXCL17 CXCL6 CXCL8 CYB5B CYC1 CYP1A1 CYP1B1 CYP24A1 CYP27B1 CYP3A5 CYP4B1 CYSRT1 CYSTM1 DAP DAZAP2 DCAF7 DCTPP1 DCXR DDA1 DDAH1 DDIT3 DDIT4 DDOST DDT DDX17 DDX18 DDX39A DDX46 DECR1 DEFB1 DEK DEPDC1 DEPP1 DERL3 DFFA DGCR6L DGUOK DHCR24 DHFR DHRS13 DHRS2 DHRS7 DHX40 DKC1 DLX5 DMKN DNAJC15 DNAJC19 DNAJC3 DNAJC8 DNAJC9 DNM2 DNMT1 DNPH1 DPM2 DPM3 DPY30 DRAP1 DSC2 DSG3 DSP DTYMK DUOX2 DUOXA2 DUSP1 DUSP2 DUSP21 DUSP5 DUT DYNC1I2 DYNC2I2 DYNLRB1 EBNA1BP2 EBP ECHS1 ECI1 EDN1 EDN2 EEF1AKMT3 EEIG1 EFNA5 EFNB1 EGR1 EGR2 EHF EIF2AK2 EIF2S2 EIF2S3 EIF3D EIF3F EIF3H EIF3I EIF3L EIF4A2 EIF4A3 EIF4EBP1 EIF5A EIF5AL1 EIF5B EIF6 ELAVL1 ELOVL1 ELOVL5 ELP5 EMC6 EMP1 ENO1 EPCAM EPHX3 EPPK1 EPS8 EPSTI1 ERAL1 ERBB2 ERBB3 ERF ERH ERO1A ERP27 ERRFI1 ERV3-1 ESD ETS2 EXOSC5 EZH2 FAABTP FABP4 FABP6 FADS1 FAM111A FAM25A FAM3B FAM3C FAM3D FAM50A FAM76A FAM89B FANCL FBLN1 FBP1 FCGRT FCRLB FDPS FEN1 FHL2 FKBP11 FKBP1A FKBP3 FKBP4 FLCN FLNB FLRT3 FLYWCH2 FN3KRP FNBP1L FOS FOSB FOSL1 FOXA1 FOXM1 FRMD4B FRS2 FUS FXYD4 FXYD5 GABARAPL1 GABRP GADD45A GADD45B GADD45GIP1 GALE GALNT1 GALNT3 GATA2 GATA3 GCHFR GCLC GDF15 GDI2 GDPD3 GFUS GGCT GGH GGT6 GHITM GIGYF1 GINS2 GIPC1 GJB2 GJB6 GLO1 GLRX GLRX5 GLS GLUL GMFG GMNN GNAS GNB1 GNB2 GNL3 GNPDA1 GOLIM4 GOLPH3 GOT2 GPD1L GPNMB GPR15LG GPRC5A GPRC5C GPS1 GPSM2 GPX3 GRHL3 GRN GSDMD GSN GSTA1 GSTK1 GSTM1 GSTM3 GSTM5 GSTO1 GSTO2 GTF2H5 GTF2I GTF3A GTSE1 GUSB GXYLT1 H1-0 H1-10 H1-2 H2AC25 H2AC6 H2AJ H2AX H2AZ1 H2AZ2 H2BC11 H2BC5 H2BC9 H3C8 H4C3 HACD3 HADH HADHA HAT1 HBEGF HDGF HEBP2 HELLS HEXB HIGD1A HIGD2A HILPDA HINT2 HLA-A HLA-C HLA-DMA HLA-DMB HLA-DPA1 HLA-DPB1 HLA-DQA1 HLA-DQB1 HLA-DRA HLA-DRB1 HLA-DRB5 HLA-E HLA-F HMG20B HMGA1 HMGB2 HMGB3 HMGCS1 HMGCS2 HMGN2 HMGXB4 HMMR HNMT HNRNPA3 HNRNPAB HNRNPD HNRNPH1 HNRNPL HNRNPM HNRNPR HOPX HOXB6 HP1BP3 HPGD HPRT1 HS3ST1 HSBP1L1 HSD17B10 HSD17B11 HSD17B2 HSPA1A HSPA1B HSPA9 HSPB8 HSPD1 HYCC1 IAH1 ICAM1 ICMT ID2 ID3 IDH1 IDH2 IDH3B IDI1 IDS IER2 IER3 IER3IP1 IFI16 IFI27 IFI35 IFI44 IFI44L IFI6 IFIT1 IFIT3 IFITM2 IFITM3 IFNGR2 IFT20 IFT25 IFT27 IGBP1 IGF2 IGFBP2 IGFBP3 IGFBP4 IGFBP5 IGFBP6 IGFBP7 IL18 IL1A IL1RN IL23A IL32 ILF2 ILF3 IMMP1L INA INSIG1 INSR INTS6 IQGAP3 IRF1 IRF2BP2 IRF2BPL IRX3 ISCU ISG15 ISYNA1 ITGA3 ITGAE ITGB3BP ITGB6 ITM2C IVL JAG1 JPT1 JUN JUND KCNK6 KCNK7 KCTD11 KDELR2 KIAA1217 KIF22 KIF2C KIFC1 KLF10 KLF3 KNOP1 KPNA2 KPNB1 KRT13 KRT14 KRT15 KRT16 KRT17 KRT20 KRT23 KRT33B KRT4 KRT5 KRT6A KRT80 KRTDAP KSR2 KXD1 KYNU LAGE3 LAMB2 LAMB3 LAMP1 LAMTOR1 LAPTM4B LCN2 LDAF1 LDHA LDHB LDLR LEAP2 LETM1 LGALS1 LGALS3 LGALS3BP LGALS4 LGALS7 LGALS7B LGALS9 LIMA1 LIPH LITAF LKAAEAR1 LMAN1 LMNB1 LMO4 LOXL1 LPCAT4 LPXN LRATD1 LRPAP1 LRRC45 LRRC59 LRRC61 LRRC75A LSM2 LSM3 LSM4 LSM5 LSM7 LSM8 LSR LTO1 LUC7L3 LY6D LY6E LY6K LY96 LYAR LYNX1 LYPLA1 LYPLA2 LYSMD1 MACROH2A1 MAD2L1 MAD2L2 MAFB MAFF MAGEA3 MAGOH MAL MAL2 MAN1A1 MAN1C1 MAP1LC3A MAP2K3 MARCKSL1 MCCC2 MCL1 MCM2 MCM3 MCM4 MCM5 MCM6 MCM7 MDFI MDH1 MDH2 MDK MDM2 MDM4 MEA1 MED10 METRNL METTL1 METTL26 MGAT1 MGP MIB2 MICOS10 MICOS13 MID1 MID1IP1 MIDN MIEN1 MIS18A MIX23 MKI67 MKKS MLEC MLF2 MMP1 MMP12 MMP24OS MMP7 MNS1 MOB1A MORF4L2 MORN2 MPC2 MPLKIP MPST MPZL2 MRPL11 MRPL12 MRPL14 MRPL16 MRPL17 MRPL20 MRPL21 MRPL22 MRPL24 MRPL27 MRPL36 MRPL37 MRPL4 MRPL41 MRPL42 MRPL51 MRPL58 MRPS10 MRPS12 MRPS15 MRPS2 MRPS21 MRPS23 MRPS25 MRPS26 MRPS33 MRPS34 MRPS5 MRPS7 MRTO4 MSI2 MSMB MSMO1 MT-ND6 MT1X MT2A MTA2 MTCH1 MTCH2 MTDH MTHFD2 MTHFD2L MTUS2 MUC1 MUC12 MX1 MX2 MXD3 MYBL2 MYC MYCL MYDGF MYEOV MYH9 MZT1 MZT2A MZT2B N4BP2L2 NAA50 NABP2 NANS NAP1L1 NARF NASP NBDY NCBP2AS2 NCCRP1 NCKAP1 NCOA7 NDFIP2 NDRG1 NDRG2 NDUFA2 NDUFA3 NDUFA6 NDUFA8 NDUFAB1 NDUFAF8 NDUFB10 NDUFC2 NDUFS3 NDUFS4 NDUFS6 NDUFS8 NDUFV1 NDUFV2 NDUFV3 NECTIN4 NEDD9 NELFE NEU1 NFATC2IP NFIA NFKBIA NFKBIZ NHERF1 NHP2 NICOL1 NINJ1 NIT2 NKTR NMD3 NME1 NME4 NMRAL1 NOC2L NONO NOP53 NOP56 NPM3 NQO1 NR2C2AP NR2F6 NR4A1 NRIP1 NRM NSD2 NSG1 NSUN6 NT5C NT5C3B NTAN1 NTMT1 NUBP2 NUCKS1 NUCLEOLIN NUDC NUDT1 NUDT11 NUDT14 NUDT8 NUF2 NUFIP2 NUP107 NUP155 NUP37 NUP85 NUPR1 NUSAP1 NXT1 OAS1 ODC1 OLFM4 ONECUT2 ORC6 OS9 P4HA1 P4HB PA2G4 PADI3 PAFAH1B3 PAICS PAQR7 PARD6B PARK7 PARP1 PAWR PAXX PBK PCBD1 PCBP2 PCLAF PCMTD1 PCNA PCP4L1 PCYT2 PDAP1 PDCD5 PDCD6 PDHA1 PDIA4 PDLIM1 PDS5B PDXK PDZK1IP1 PEBP1 PEG10 PER2 PET100 PFDN2 PFDN4 PFDN6 PFKL PGD PGK1 PGP PGRMC1 PGRMC2 PHB1 PHB2 PHF14 PHGDH PHGR1 PHKG1 PHLDA2 PHLDA3 PI3 PIGR PIGX PIM1 PIM3 PIN1 PINK1 PIR PITHD1 PKMYT1 PLA2G2A PLA2G2F PLAAT3 PLAAT4 PLAU PLCG2 PLEKHJ1 PLIN2 PLK3 PLLP PLOD2 PLP2 PLPP2 PLS3 PLSCR1 PLTP PMEPA1 PMM1 PNCK PNKD PNRC1 PODXL2 POGK POLD2 POLD3 POLDIP2 POLE3 POLE4 POLR1H POLR2A POLR2E POLR2F POLR2G POLR2H POLR2I POLR2J POLR2K POLR3K POP7 PPA1 PPHLN1 PPIH PPM1G PPM1N PPP1CA PPP1CB PPP1R14B PPP1R15A PPP1R16A PPP1R1B PPP2R1A PPP3CA PPP4C PRAC1 PRAP1 PRC1 PRDM1 PRDX2 PRDX4 PRELID1 PRELID3B PRKDC PRMT1 PROM2 PRP4K PRPF40A PRPSAP1 PRR13 PRRC2C PRSS22 PRSS23 PRSS27 PRSS8 PSAP PSMA2 PSMA5 PSMB1 PSMB2 PSMB3 PSMB7 PSMB8 PSMB9 PSMC3 PSMC3IP PSMC5 PSMD11 PSMD14 PSMD2 PSMD3 PSME2 PSMG1 PSORS1C2 PTGES3 PTGR1 PTN PTPRF PTPRS PTTG1 PUS7L PVALB PXMP2 PYCR1 PYGL PYM1 QPCT QPRT QSOX1 QTRT1 RAB11A RAB1A RAB21 RAB25 RAB34 RAB38 RAB5C RAB5IF RABAC1 RACGAP1 RAD1 RAD23A RAD23B RAD51AP1 RAD51C RALBP1 RALGDS RALY RAN RANBP1 RARRES1 RARRES2 RASD1 RBBP4 RBBP5 RBBP7 RBCK1 RBM17 RBM42 RBM47 RBM8A RCAN1 RCC2 RCN1 REEP3 REG4 RER1 RERE RFC1 RFC2 RFC4 RGCC RHAG RHBDD2 RHEB RHEX RHOBTB3 RHOU RHOV RIC3 RIN2 RIT1 RMI2 RNASEH2A RNASEH2C RND1 RNF10 RNF187 RNF19A RNF2 RNF213 RNF39 RNMT RNPS1 RPA2 RPA3 RPL17 RPL36A RPL39L RPN2 RPS19BP1 RPS4Y1 RRBP1 RREB1 RRM1 RRM2 RRP15 RSBN1L RSRC1 RSRP1 RTN3 RTRAF RUSC1 RWDD1 S100A10 S100A13 S100A14 S100A16 S100A2 S100A4 S100A7 S100A8 S100A9 SAA2 SAC3D1 SACK1A SACK1D SAMD12 SAR1A SBSN SCAF11 SCCPDH SCD SCGB3A1 SCN11A SCNN1A SCNN1B SCOC SCP2 SDC2 SDC4 SDCCAG8 SDF2 SDF2L1 SDF4 SDHA SDHB SEC22B SEC61B SELENOH SELENOK SELENOM SELENOP SELENOS SEMA5A SEPTIN11 SEPTIN7 SERBP1 SERINC2 SERINC5 SERPINA1 SERPINB13 SERPINB3 SERPINB4 SERPINB5 SERPINB6 SERPINE1 SERPING1 SERPINH1 SERTAD1 SERTAD3 SERTAD4 SET SETD5 SF3A2 SF3B2 SFN SFTA2 SGK1 SGO1 SH3YL1 SHH SHMT2 SHROOM1 SIRT7 SIVA1 SKA2 SLBP SLC16A3 SLC20A1 SLC25A1 SLC25A10 SLC25A11 SLC25A19 SLC25A39 SLC25A5 SLC26A2 SLC35B1 SLC35E3 SLC38A1 SLC38A2 SLC38A4 SLC39A4 SLC3A2 SLC50A1 SLC6A8 SLC75A1 SLC7A11 SLPI SMAGP SMARCB1 SMC1A SMC2 SMC3 SMC4 SMCO4 SMIM14 SMIM30 SMIM5 SMS SMYD3 SNAI2 SNCG SNRNP25 SNRNP27 SNRNP40 SNRNP70 SNRPA SNRPA1 SNRPB SNRPB2 SNRPC SNRPD1 SNRPD3 SNRPF SNX31 SNX5 SOCS1 SOCS2 SOCS3 SOD2 SOD3 SON SORL1 SOWAHC SOX15 SOX4 SP100 SPAG4 SPATS2L SPC25 SPCS2 SPINK1 SPINT1 SPOCD1 SPRR1B SPRR3 SPSB3 SPTSSA SPTSSB SQLE SQSTM1 SRD5A2 SREK1 SRGN SRI SRM SRPK1 SRPRB SRRM1 SRRM2 SRSF1 SRSF10 SRSF11 SRSF12 SRSF2 SRSF4 SRSF5 SRSF6 SRSF7 SRSF9 SSBP1 SSRP1 ST14 ST3GAL4 STAT3 STEAP1 STEAP2 STK17B STK24 STMN1 STOM STUB1 SUCLG1 SULT1E1 SUMF2 SUMO3 SYCE1 SYNGR2 SYT8 TACC3 TAF11 TAGLN2 TALDO1 TAOK3 TAP1 TARDBP TAX1BP1 TAX1BP3 TBC1D1 TBX2 TBX3 TCEA1 TCEAL8 TCHH TCIM TCN1 TCOF1 TECR TESC TEX30 TFAP2C TFDP1 TFF1 TFF2 TFF3 TFPT TGM2 THAP2 THEM6 THOC2 TIMCC TIMM10 TIMM13 TIMM17B TIMP3 TINAGL1 TK1 TLK1 TM4SF1 TM9SF3 TMBIM1 TMBIM6 TMC5 TMED2 TMED3 TMED4 TMED9 TMEM106C TMEM109 TMEM11 TMEM123 TMEM134 TMEM141 TMEM144 TMEM147 TMEM165 TMEM259 TMEM37 TMEM38B TMEM45A TMEM45B TMEM47 TMEM50A TMEM50B TMEM51 TMEM54 TMEM64 TMEM9 TMEM91 TMEM92 TMEM97 TMEM98 TMPO TMPRSS2 TMPRSS3 TMT1A TMUB1 TNFAIP2 TNFRSF12A TNFRSF21 TNFSF10 TNIP1 TNNC1 TNNI2 TNNT3 TNRC6B TOB1 TOMM22 TOMM40 TOP2A TOP2B TOR1AIP2 TOX3 TP53I13 TPM3 TPP2 TPR TPX2 TRA2A TRAF4 TRAK1 TRAM1 TRAP1 TRIB1 TRIM31 TRIM47 TRIP13 TRIP6 TRIR TROAP TRPM4 TSC22D1 TSC22D3 TSC22D4 TSEN54 TSFM TSPAN1 TSPAN11 TSPAN15 TSPAN3 TSPAN31 TSPAN6 TSPAN8 TSPYL1 TTC14 TTI2 TUBA1B TUBA1C TUBB TUBB4B TUBG1 TUFM TWF1 TWSG1 TXN2 TXNDC12 TXNIP TXNL4A TYMP TYMS UBALD2 UBE2C UBE2D1 UBE2I UBE2L3 UBE2L6 UBE2S UBE2T UBL3 UBXN4 UFD1 UGDH UGT2B15 UHRF1 ULBP2 UNG UPF2 UPF3B UPK1A UPK1B UPK2 UPK3A UPK3B UPK3BL1 UPP1 UQCC2 UQCC3 UQCRC1 USP1 USP18 USP31 UTRN UXT VAMP5 VAPA VCX VCX3A VCX3B VDAC1 VDAC2 VGLL1 VKORC1 VPS25 VPS29 VPS35 VSIG2 VTCN1 WBP2 WDR1 WDR11 WDR43 WDR45B WDR72 WEE1 WFDC2 WNT5A WTAP XPO1 YBEY YDJC YEATS4 YOD1 YPEL3 YWHAE YWHAH YWHAQ ZBED11 ZC3H12A ZC3H4 ZDHHC12 ZDHHC2 ZDHHC20 ZFAND2A ZFC3H1 ZFP36 ZG16B ZNF117 ZNF331 ZNF462 ZNF626 ZNF706 ZNHIT1 ZWINT

Column: Table_1.xlsx-S1-gene
Genes (1646): AATF ABCC3 ABCF1 ABHD11 ABHD12 ACAA1 ACAT2 ACOT13 ACOT7 ACOX1 ACP1 ACTL6A ACTR2 ACYP1 ADAM10 ADAM17 ADAR ADH1C ADI1 ADISSP ADM ADNP ADRM1 AGR2 AGR3 AGRN AGTRAP AHCY AHNAK2 AIG1 AK2 AKR1B1 AKR1B10 AKR1C1 AKR1C3 AKR7A2 ALDH1A3 ALDH2 ALDH3B2 ALDH7A1 ALDOC ALOX15B ALYREF AMFR ANAPC11 ANG ANKRD12 ANKRD37 ANKRD65 ANKRD9 ANP32B ANP32E ANXA1 ANXA10 ANXA3 ANXA4 AP1B1 AP1G1 AP1S1 APEX1 APH1A APOBEC3C APOC1 APOE APOL1 APOL2 APP AQP3 AREG ARF1 ARF6 ARG2 ARHGDIA ARHGDIB ARL14 ARL16 ARL2 ARL4A ARL6IP1 ARL6IP6 ARMH4 ARPC1B ARPC5L ASCC2 ASCL2 ASF1B ASPG ASPM ASS1 ATAD2 ATAD3A ATF3 ATF7IP2 ATP1A1 ATP1B1 ATP5F1A ATP5F1B ATP5MC1 ATP5PD ATP6AP1 ATP6V0B ATP6V0E2 ATP6V1C1 AUP1 AURKA AURKAIP1 AURKB AVPI1 AZIN1 B4GALT1 BAD BAG1 BAIAP2 BANF1 BASP1 BAZ1B BBC3 BBLN BCAM BCAP31 BCAS1 BCAT2 BCL10 BCL11A BCL2L1 BCL2L12 BCL7C BEST3 BEX4 BHLHE40 BHMT BICDL2 BID BIRC3 BIRC5 BLOC1S1 BMP2 BMP7 BNIP3 BOLA3 BPGM BRCA1 BRI3 BROX BSG BST2 BTBD16 BTF3L4 BTG2 BTG3 BUB3 BUD31 C11orf96 C12orf75 C19orf33 C1orf116 C1orf122 C1orf56 C21orf58 C2orf68 C3 C6orf62 CA2 CACYBP CALML3 CALR CAMK2N1 CAMTA1 CANX CAPG CAPN1 CAPS CAPZA1 CARHSP1 CARMIL1 CARS1 CAV2 CBR1 CBR3 CBX1 CBX3 CBX5 CCDC137 CCDC14 CCDC167 CCDC34 CCL20 CCNA2 CCNB1 CCNB2 CCND1 CCNG2 CCNL2 CCT2 CCT3 CCT5 CCT7 CCT8 CD151 CD164 CD24 CD2AP CD320 CD36 CD40 CD44 CD46 CD47 CD55 CD74 CD82 CD99 CDC20 CDC42 CDC42EP1 CDC42EP4 CDC42EP5 CDC42SE1 CDC42SE2 CDC45 CDC50A CDC6 CDCA3 CDCA5 CDCA7 CDCA8 CDH1 CDK1 CDK11B CDK2 CDK4 CDKN1A CDKN1C CDKN2A CDKN3 CDT1 CEACAM6 CEBPB CEBPD CENPA CENPF CENPH CENPK CENPM CENPN CENPU CENPW CEP15 CERS6 CES1 CFD CHAF1A CHCHD10 CHCHD3 CHCHD5 CHEK1 CHLSN CHMP2B CHMP4B CHORDC1 CIB1 CIMAP1B CISD3 CITED2 CITED4 CKB CKLF CKS1B CKS2 CLCA2 CLCA4 CLDN3 CLDN4 CLDN7 CLEC2B CLIC3 CLK1 CLPP CLSPN CLTB CLTC CLU CMC1 CMSS1 CMTM6 CMTM7 CNDP2 CNGA1 CNN3 CNOT9 CNPY2 CNPY3 COA1 COA3 COMMD4 COMT COPRS COPS6 COTL1 COX14 COX17 COX7B2 COXFA4L2 COXFA4L3 CP CPM CPNE8 CRABP2 CRACR2B CRB3 CRCT1 CREG1 CRELD2 CRH CRIP1 CRIP2 CRTAC1 CSAG1 CSE1L CSF1 CSNK2B CSRP2 CST1 CST6 CSTF3 CTAG2 CTNNB1 CTSA CTSC CTSE CTSH CTSL CTSS CTTN CUTA CXADR CXCL1 CXCL17 CXCL6 CXCL8 CYB5B CYC1 CYP1A1 CYP1B1 CYP24A1 CYP27B1 CYP3A5 CYP4B1 CYSRT1 CYSTM1 DAP DAZAP2 DCAF7 DCTPP1 DCXR DDA1 DDAH1 DDIT3 DDIT4 DDOST DDT DDX17 DDX18 DDX39A DDX46 DECR1 DEFB1 DEK DEPDC1 DEPP1 DERL3 DFFA DGCR6L DGUOK DHCR24 DHFR DHRS13 DHRS2 DHRS7 DHX40 DKC1 DLX5 DMKN DNAJC15 DNAJC19 DNAJC3 DNAJC8 DNAJC9 DNM2 DNMT1 DNPH1 DPM2 DPM3 DPY30 DRAP1 DSC2 DSG3 DSP DTYMK DUOX2 DUOXA2 DUSP1 DUSP2 DUSP5 DUT DYNC1I2 DYNC2I2 DYNLRB1 EBNA1BP2 EBP ECHS1 ECI1 EDN1 EDN2 EEF1AKMT3 EEIG1 EFNA5 EFNB1 EGR1 EGR2 EHF EIF2AK2 EIF2S2 EIF2S3 EIF3D EIF3F EIF3H EIF3I EIF3L EIF4A2 EIF4A3 EIF4EBP1 EIF5A EIF5AL1 EIF5B EIF6 ELAVL1 ELOVL1 ELOVL5 ELP5 EMC6 EMP1 ENO1 EPCAM EPHX3 EPPK1 EPS8 EPSTI1 ERAL1 ERBB2 ERBB3 ERF ERH ERO1A ERP27 ERRFI1 ERV3-1 ESD ETS2 EXOSC5 EZH2 FAABTP FABP4 FABP6 FADS1 FAM111A FAM25A FAM3B FAM3C FAM3D FAM50A FAM76A FAM89B FANCL FBLN1 FBP1 FCGRT FCRLB FDPS FEN1 FHL2 FKBP11 FKBP1A FKBP3 FKBP4 FLCN FLNB FLRT3 FLYWCH2 FN3KRP FNBP1L FOS FOSB FOSL1 FOXA1 FOXM1 FRMD4B FRS2 FUS FXYD4 FXYD5 GABARAPL1 GABRP GADD45A GADD45B GADD45GIP1 GALE GALNT1 GALNT3 GATA2 GATA3 GCHFR GCLC GDF15 GDI2 GDPD3 GFUS GGCT GGH GGT6 GHITM GIGYF1 GINS2 GIPC1 GJB2 GJB6 GLO1 GLRX GLRX5 GLS GLUL GMFG GMNN GNAS GNB1 GNB2 GNL3 GNPDA1 GOLIM4 GOLPH3 GOT2 GPD1L GPNMB GPR15LG GPRC5A GPRC5C GPS1 GPSM2 GPX3 GRHL3 GRN GSDMD GSN GSTA1 GSTK1 GSTM1 GSTM3 GSTM5 GSTO1 GSTO2 GTF2H5 GTF2I GTF3A GTSE1 GUSB GXYLT1 H1-0 H1-10 H1-2 H2AC25 H2AC6 H2AJ H2AX H2AZ1 H2AZ2 H2BC11 H2BC5 H2BC9 H3C8 H4C3 HACD3 HADH HADHA HAT1 HBEGF HDGF HEBP2 HELLS HEXB HIGD1A HIGD2A HILPDA HINT2 HLA-A HLA-C HLA-DMA HLA-DMB HLA-DPA1 HLA-DPB1 HLA-DQA1 HLA-DQB1 HLA-DRA HLA-DRB1 HLA-DRB5 HLA-E HLA-F HMG20B HMGA1 HMGB2 HMGB3 HMGCS1 HMGCS2 HMGN2 HMGXB4 HMMR HNMT HNRNPA3 HNRNPAB HNRNPD HNRNPH1 HNRNPL HNRNPM HNRNPR HOPX HOXB6 HP1BP3 HPGD HPRT1 HS3ST1 HSBP1L1 HSD17B10 HSD17B11 HSD17B2 HSPA1A HSPA1B HSPA9 HSPB8 HSPD1 HYCC1 IAH1 ICAM1 ICMT ID2 ID3 IDH1 IDH2 IDH3B IDI1 IDS IER2 IER3 IER3IP1 IFI16 IFI27 IFI35 IFI44 IFI44L IFI6 IFIT1 IFIT3 IFITM2 IFITM3 IFNGR2 IFT20 IFT25 IFT27 IGBP1 IGF2 IGFBP2 IGFBP3 IGFBP4 IGFBP5 IGFBP6 IGFBP7 IL18 IL1A IL1RN IL23A IL32 ILF2 ILF3 IMMP1L INA INSIG1 INSR INTS6 IQGAP3 IRF1 IRF2BP2 IRF2BPL IRX3 ISCU ISG15 ISYNA1 ITGA3 ITGAE ITGB3BP ITGB6 ITM2C IVL JAG1 JPT1 JUN JUND KCNK6 KCNK7 KCTD11 KDELR2 KIAA1217 KIF22 KIF2C KIFC1 KLF10 KLF3 KNOP1 KPNA2 KPNB1 KRT13 KRT14 KRT15 KRT16 KRT17 KRT20 KRT23 KRT33B KRT4 KRT5 KRT6A KRT80 KRTDAP KSR2 KXD1 KYNU LAGE3 LAMB2 LAMB3 LAMP1 LAMTOR1 LAPTM4B LCN2 LDAF1 LDHA LDHB LDLR LEAP2 LETM1 LGALS1 LGALS3 LGALS3BP LGALS4 LGALS7 LGALS7B LGALS9 LIMA1 LIPH LITAF LKAAEAR1 LMAN1 LMNB1 LMO4 LOXL1 LPCAT4 LPXN LRATD1 LRPAP1 LRRC45 LRRC59 LRRC61 LRRC75A LSM2 LSM3 LSM4 LSM5 LSM7 LSM8 LSR LTO1 LUC7L3 LY6D LY6E LY6K LY96 LYAR LYNX1 LYPLA1 LYPLA2 LYSMD1 MACROH2A1 MAD2L1 MAD2L2 MAFB MAFF MAGEA3 MAGOH MAL MAL2 MAN1A1 MAN1C1 MAP1LC3A MAP2K3 MARCKSL1 MCCC2 MCL1 MCM2 MCM3 MCM4 MCM5 MCM6 MCM7 MDFI MDH1 MDH2 MDK MDM2 MDM4 MEA1 MED10 METRNL METTL1 METTL26 MGAT1 MGP MIB2 MICOS10 MICOS13 MID1 MID1IP1 MIDN MIEN1 MIS18A MIX23 MKI67 MKKS MLEC MLF2 MMP1 MMP12 MMP24OS MMP7 MNS1 MOB1A MORF4L2 MORN2 MPC2 MPLKIP MPST MPZL2 MRPL11 MRPL12 MRPL14 MRPL16 MRPL17 MRPL20 MRPL21 MRPL22 MRPL24 MRPL27 MRPL36 MRPL37 MRPL4 MRPL41 MRPL42 MRPL51 MRPL58 MRPS10 MRPS12 MRPS15 MRPS2 MRPS21 MRPS23 MRPS25 MRPS26 MRPS33 MRPS34 MRPS5 MRPS7 MRTO4 MSI2 MSMB MSMO1 MT-ND6 MT1X MT2A MTA2 MTCH1 MTCH2 MTDH MTHFD2 MTHFD2L MTUS2 MUC1 MX1 MX2 MXD3 MYBL2 MYC MYCL MYDGF MYEOV MYH9 MZT1 MZT2A MZT2B N4BP2L2 NAA50 NABP2 NANS NAP1L1 NARF NASP NBDY NCBP2AS2 NCCRP1 NCKAP1 NCOA7 NDFIP2 NDRG1 NDRG2 NDUFA2 NDUFA3 NDUFA6 NDUFA8 NDUFAB1 NDUFAF8 NDUFB10 NDUFC2 NDUFS3 NDUFS4 NDUFS6 NDUFS8 NDUFV1 NDUFV2 NDUFV3 NECTIN4 NEDD9 NELFE NEU1 NFATC2IP NFIA NFKBIA NFKBIZ NHERF1 NHP2 NICOL1 NINJ1 NIT2 NKTR NMD3 NME1 NME4 NMRAL1 NOC2L NONO NOP53 NOP56 NPM3 NQO1 NR2C2AP NR2F6 NR4A1 NRIP1 NRM NSD2 NSG1 NSUN6 NT5C NT5C3B NTAN1 NTMT1 NUBP2 NUCKS1 NUCLEOLIN NUDC NUDT1 NUDT14 NUDT8 NUF2 NUFIP2 NUP107 NUP155 NUP37 NUP85 NUPR1 NUSAP1 NXT1 OAS1 ODC1 OLFM4 ONECUT2 ORC6 OS9 P4HA1 P4HB PA2G4 PADI3 PAFAH1B3 PAICS PAQR7 PARD6B PARK7 PARP1 PAWR PAXX PBK PCBD1 PCBP2 PCLAF PCMTD1 PCNA PCP4L1 PCYT2 PDAP1 PDCD5 PDCD6 PDHA1 PDIA4 PDLIM1 PDS5B PDXK PDZK1IP1 PEBP1 PEG10 PER2 PET100 PFDN2 PFDN4 PFDN6 PFKL PGD PGK1 PGP PGRMC1 PGRMC2 PHB1 PHB2 PHF14 PHGDH PHGR1 PHKG1 PHLDA2 PHLDA3 PI3 PIGR PIGX PIM1 PIM3 PIN1 PINK1 PIR PITHD1 PKMYT1 PLA2G2A PLA2G2F PLAAT3 PLAAT4 PLAU PLCG2 PLEKHJ1 PLIN2 PLK3 PLOD2 PLP2 PLPP2 PLS3 PLSCR1 PLTP PMEPA1 PMM1 PNCK PNKD PNRC1 PODXL2 POGK POLD2 POLD3 POLDIP2 POLE3 POLE4 POLR1H POLR2A POLR2E POLR2F POLR2G POLR2H POLR2I POLR2J POLR2K POLR3K POP7 PPA1 PPHLN1 PPIH PPM1G PPM1N PPP1CA PPP1CB PPP1R14B PPP1R15A PPP1R16A PPP1R1B PPP2R1A PPP3CA PPP4C PRAC1 PRAP1 PRC1 PRDM1 PRDX2 PRDX4 PRELID1 PRELID3B PRKDC PRMT1 PROM2 PRP4K PRPF40A PRPSAP1 PRR13 PRRC2C PRSS22 PRSS23 PRSS27 PRSS8 PSAP PSMA2 PSMA5 PSMB1 PSMB2 PSMB3 PSMB7 PSMB8 PSMB9 PSMC3 PSMC3IP PSMC5 PSMD11 PSMD14 PSMD2 PSMD3 PSME2 PSMG1 PSORS1C2 PTGES3 PTGR1 PTN PTPRF PTPRS PTTG1 PUS7L PVALB PXMP2 PYCR1 PYGL PYM1 QPCT QPRT QSOX1 QTRT1 RAB11A RAB1A RAB21 RAB25 RAB34 RAB38 RAB5C RAB5IF RABAC1 RACGAP1 RAD1 RAD23A RAD23B RAD51AP1 RAD51C RALBP1 RALGDS RALY RAN RANBP1 RARRES1 RARRES2 RASD1 RBBP4 RBBP5 RBBP7 RBCK1 RBM17 RBM42 RBM47 RBM8A RCAN1 RCC2 RCN1 REEP3 REG4 RER1 RERE RFC1 RFC2 RFC4 RGCC RHBDD2 RHEB RHEX RHOBTB3 RHOU RHOV RIC3 RIN2 RIT1 RMI2 RNASEH2A RNASEH2C RND1 RNF10 RNF187 RNF19A RNF2 RNF213 RNF39 RNMT RNPS1 RPA2 RPA3 RPL17 RPL36A RPL39L RPN2 RPS19BP1 RPS4Y1 RRBP1 RREB1 RRM1 RRM2 RRP15 RSBN1L RSRC1 RSRP1 RTN3 RTRAF RUSC1 RWDD1 S100A10 S100A13 S100A14 S100A16 S100A2 S100A4 S100A7 S100A8 S100A9 SAA2 SAC3D1 SACK1A SACK1D SAMD12 SAR1A SBSN SCAF11 SCCPDH SCD SCGB3A1 SCN11A SCNN1A SCNN1B SCOC SCP2 SDC2 SDC4 SDCCAG8 SDF2 SDF2L1 SDF4 SDHA SDHB SEC22B SEC61B SELENOH SELENOK SELENOM SELENOP SELENOS SEMA5A SEPTIN11 SEPTIN7 SERBP1 SERINC2 SERINC5 SERPINA1 SERPINB13 SERPINB3 SERPINB4 SERPINB5 SERPINB6 SERPINE1 SERPING1 SERPINH1 SERTAD1 SERTAD3 SERTAD4 SET SETD5 SF3A2 SF3B2 SFN SFTA2 SGK1 SGO1 SH3YL1 SHH SHMT2 SHROOM1 SIRT7 SIVA1 SKA2 SLBP SLC16A3 SLC20A1 SLC25A1 SLC25A10 SLC25A19 SLC25A39 SLC25A5 SLC26A2 SLC35B1 SLC35E3 SLC38A1 SLC38A2 SLC38A4 SLC39A4 SLC3A2 SLC50A1 SLC6A8 SLC75A1 SLC7A11 SLPI SMAGP SMARCB1 SMC1A SMC2 SMC3 SMC4 SMCO4 SMIM14 SMIM30 SMIM5 SMS SMYD3 SNAI2 SNCG SNRNP25 SNRNP27 SNRNP40 SNRNP70 SNRPA SNRPA1 SNRPB SNRPB2 SNRPC SNRPD1 SNRPD3 SNRPF SNX31 SNX5 SOCS1 SOCS2 SOCS3 SOD2 SOD3 SON SORL1 SOWAHC SOX15 SOX4 SP100 SPAG4 SPATS2L SPC25 SPCS2 SPINK1 SPINT1 SPOCD1 SPRR1B SPRR3 SPSB3 SPTSSA SPTSSB SQLE SQSTM1 SRD5A2 SREK1 SRGN SRI SRM SRPK1 SRPRB SRRM1 SRRM2 SRSF1 SRSF10 SRSF11 SRSF2 SRSF4 SRSF5 SRSF6 SRSF7 SRSF9 SSBP1 SSRP1 ST14 ST3GAL4 STAT3 STEAP1 STEAP2 STK17B STK24 STMN1 STOM STUB1 SUCLG1 SULT1E1 SUMF2 SUMO3 SYCE1 SYNGR2 SYT8 TACC3 TAF11 TAGLN2 TALDO1 TAOK3 TAP1 TARDBP TAX1BP1 TAX1BP3 TBC1D1 TBX2 TBX3 TCEA1 TCEAL8 TCHH TCIM TCN1 TCOF1 TECR TESC TEX30 TFAP2C TFDP1 TFF1 TFF2 TFF3 TFPT TGM2 THAP2 THEM6 THOC2 TIMCC TIMM10 TIMM13 TIMM17B TIMP3 TINAGL1 TK1 TLK1 TM4SF1 TM9SF3 TMBIM1 TMBIM6 TMC5 TMED2 TMED3 TMED4 TMED9 TMEM106C TMEM109 TMEM11 TMEM123 TMEM134 TMEM141 TMEM144 TMEM147 TMEM165 TMEM259 TMEM37 TMEM38B TMEM45A TMEM45B TMEM47 TMEM50A TMEM50B TMEM51 TMEM54 TMEM64 TMEM9 TMEM91 TMEM92 TMEM97 TMEM98 TMPO TMPRSS2 TMPRSS3 TMT1A TMUB1 TNFAIP2 TNFRSF12A TNFRSF21 TNFSF10 TNIP1 TNNC1 TNNI2 TNNT3 TNRC6B TOB1 TOMM22 TOMM40 TOP2A TOP2B TOR1AIP2 TOX3 TP53I13 TPM3 TPP2 TPR TPX2 TRA2A TRAF4 TRAK1 TRAM1 TRAP1 TRIB1 TRIM31 TRIM47 TRIP13 TRIP6 TRIR TROAP TRPM4 TSC22D1 TSC22D3 TSC22D4 TSEN54 TSFM TSPAN1 TSPAN15 TSPAN3 TSPAN31 TSPAN6 TSPAN8 TSPYL1 TTC14 TUBA1B TUBA1C TUBB TUBB4B TUBG1 TUFM TWF1 TWSG1 TXN2 TXNDC12 TXNIP TXNL4A TYMP TYMS UBALD2 UBE2C UBE2D1 UBE2I UBE2L3 UBE2L6 UBE2S UBE2T UBL3 UBXN4 UFD1 UGDH UGT2B15 UHRF1 ULBP2 UNG UPF2 UPF3B UPK1A UPK1B UPK2 UPK3A UPK3B UPK3BL1 UPP1 UQCC2 UQCC3 UQCRC1 USP1 USP18 USP31 UTRN UXT VAMP5 VAPA VCX VCX3A VCX3B VDAC1 VDAC2 VGLL1 VKORC1 VPS25 VPS29 VPS35 VSIG2 VTCN1 WBP2 WDR1 WDR43 WDR45B WDR72 WEE1 WFDC2 WNT5A WTAP XPO1 YBEY YDJC YEATS4 YOD1 YPEL3 YWHAE YWHAH YWHAQ ZBED11 ZC3H12A ZC3H4 ZDHHC12 ZDHHC2 ZDHHC20 ZFAND2A ZFC3H1 ZFP36 ZG16B ZNF117 ZNF331 ZNF462 ZNF626 ZNF706 ZNHIT1 ZWINT

Column: Table_1.xlsx-S2-gene
Genes (352): ABCA4 ACP5 ACSM6 ACTG2 ADAM12 ADAM19 ADAM23 ADAMTS12 AEBP1 AHNAK2 AIFM3 AKR1B15 ALB ALPP ANGPTL1 ANPEP ANXA1 ANXA10 APCDD1L APOE AQP9 ARSJ ASPN ATF7IP2 ATOH8 ATP1A4 B4GALT6 BARX2 BCAT1 BEND5 BGN BHMT BOC BTBD16 C4B C5orf46 C6orf15 CA4 CALB2 CALML5 CASQ1 CASQ2 CAV1 CAVIN2 CCDC190 CCDC80 CCER2 CCL24 CCN3 CCN5 CD109 CD209 CD248 CDH11 CES1 CGREF1 CHI3L1 CHRDL1 CHRDL2 CILP CLDN6 CLEC11A CLIC3 CLMP CNN1 CNTN1 COL10A1 COL11A1 COL12A1 COL14A1 COL1A1 COL1A2 COL3A1 COL5A1 COL5A2 COL6A1 COL6A2 COL6A3 COL8A2 COLEC12 COMP CPXM1 CPXM2 CREB3L1 CRTAC1 CSDC2 CSF3R CSPG4 CTHRC1 CTSE CTSG CTSK CXCL12 CYP3A5 CYP4F12 CYP4F8 CYTL1 DAB1 DCN DDR2 DES DOK7 DPT DSC2 DSC3 DSG3 DUOXA2 DUSP2 ECM1 EFEMP1 EFHD1 ELN EMILIN1 EMP1 EMP3 EMX2 EPDR1 EPGN EPHB6 EPYC ERN2 F13A1 F2RL2 FABP6 FAM20A FAM20C FAM3B FAP FBLL1 FBN1 FBN2 FGF7 FGFBP1 FIBIN FLNC FMO3 FMOD FN1 FNDC1 FOLR2 GABRP GAS1 GAS7 GBP6 GDPD2 GFPT2 GJA5 GKN1 GOLGA8A GOLGA8B GPC2 GPC3 GPC6 GREM1 GSDMB GXYLT2 HES6 HMGCS2 HOXB3 HOXB5 HOXB6 HOXB8 HPGD HSD17B2 HSPB6 HSPB7 HTRA3 HYAL1 IBSP IGFBP2 IGFL2 IHH IL1R2 IL34 INTS6L ISLR ITGA11 ITGA5 ITGAM ITGBL1 ITM2A ITPKA KCNE4 KCNK13 KLK5 KLK6 KLK7 KLK8 KRT16 KRT34 KRT4 KRT5 KRT6A KRT6B KRT75 KRTAP5-10 KRTAP5-9 LAMA3 LAMC2 LEAP2 LGALS7B LOX LPL LRRC15 LTO1 LUM LYVE1 MAOB MAP1A MARCO ME1 MEDAG MELTF MFAP5 MGP MMP9 MOGAT2 MRC1 MS4A8 MSC MSLN MSMB MSRB3 MUC2 MUC4 MXRA8 MYBPH MYLK4 NID2 NNAT NPR1 NRP2 NSG1 OGN OLFML3 OSGIN1 OVGP1 P4HA3 PCOLCE PCOLCE2 PCP2 PCSK9 PDGFRB PDLIM3 PGLYRP3 PGLYRP4 PKDCC PLA2G10 PLAAT2 PLEKHH1 PLIN5 PLN PLPP4 PNCK POSTN PPFIBP2 PPM1N PPP2R2C PRELP PRR16 PTGIS PTHLH PTPRR PTX3 PXDN RASL10A RBP1 RFLNA RGS4 RHBG RHCG RHEX S100A7 S100A8 SBK1 SCARF2 SCEL SCNN1G SERPINB13 SERPINB2 SERPINB4 SERPINB7 SFRP2 SFRP4 SGCA SHH SHROOM1 SLC14A1 SLC38A4 SLC6A14 SLITRK6 SMOC1 SOST SPINK1 SPOCD1 SPP1 SPRR1B SPRR2A SPRR2D SRPX SSC5D STEAP4 STRA6 SUGCT SULF1 SULT2A1 SUSD2 SYNDIG1 SYNM SYNPO2 SYT8 SYTL5 TAC3 TAGLN TBX1 TBX3 TCAP TEKT5 TENT5B TFF1 TFF2 TGFB3 TGFBI TIMP2 TIPE3 TM4SF1 TMC7 TMEM158 TMEM178A TMEM74B TNC TNFRSF11B TOX2 TOX3 TRIM31 TRPS1 TSPAN7 TSPAN8 TTLL3 TTR TWIST2 VIM VMO1 VSIG2 VSIG4 VSNL1 VSTM2L WNT11 ZNF300 ZNF334 ZNF432 ZNF737
